Paper: PMC5717336
Gene lists read by software from the paper's tables and supplementary files (Rummagene). Names were converted to human gene symbols, whatever the organism studied; row order is not kept.

Column: rsob170101supp5.xlsx-Tabelle2-Unnamed_9
Caption: Table S5
Genes (661): PM20D2, ACSS2, STAT3, MRPS28, CLEC3B, PGD, H2BC15, NDUFAF4, TAGLN2, NFIA, DHRS11, AGFG2, FZD4, BMX, CPNE3, AEN, SLC28A1, ZNF106, PNKD, SOAT2, SREBF1, HSPB8, AHR, PDIA4, ONECUT2, MMAB, GGA1, ZC3H4, FOXJ3, TIMP3, NIPAL3, SAMD4A, FAM234B, TAF10, B3GALT5, CA3, TUBA1A, PAFAH2, WBP1, TM9SF1, KLHL14, IPO4, ATP7B, ATP23, EMC8, RNF5, TINF2, SEC11C, IRAK3, MAN1C1, PKHD1, VAPB, CD46, KCTD14, AGAP5, PARVA, ACLY, GSTT1, PAQR7, DNAJB9, SIRPA, TAX1BP3, MCRIP2, RNF152, DUSP1, WWP2, FASN, HABP2, UNC119B, PCOLCE, SUSD6, SPRY3, ANKFY1, DPP4, BNIP1, CRABP1, FAM81A, DHCR7, CTH, ANKRD40, HSPH1, BHMT, PSAT1, FBXO39, UNC93A, STARD10, NOMO2, JAG1, NOTCH2, EEF2K, ANXA2, CSAD, PLBD2, VRTN, MYL6, H1-0, CHRNB1, TRAF2, OLFML3, ABHD13, PGAM1, SCD, PRR13, MRPL24, BCAP31, MORF4L2, DLG3, VCP, TRIM68, HNF4A, HSDL2, EBP, SLC26A6, ETFB, ACVR1B, AHCYL1, CCT4, MTAP, P4HA2, PLAGL2, SNX9, NACA, TAF1A, LGALS8, STIM1, SLC25A44, RBM47, ELOVL5, UGDH, CCR1, SNTB1, FH, PELO, POMGNT2, MAPK14, POLR2H, SQLE, ETFDH, SLC17A4, HPN, LIMS2, ENTPD5, CXADR, NEK7, MEIS1, ACY1, CHN2, RHOJ, FAM193A, SUN2, SH3PXD2B, GPT, DLST, LRRC8C, PRRG1, SLCO2B1, CD5L, TRAF3, MYCBP, ATF7, CYP1A1, LDLRAP1, NDUFB8, NLRC5, ST6GAL1, DLC1, LMNB2, ITPRIP, ACSL3, CORO1C, CDC42, ANPEP, DGAT2, ERH, NUP188, MED8, MBNL2, SEC14L3, GART, CKB, XPC, HABP4, GET4, IGSF11, KYAT1, ERP29, SEC23A, FURIN, AKR1A1, AMPD3, RHOA, FAS, CCDC61, SSR3, NSDHL, SLC35D2, HSPB1, ITGAV, TMEM229B, ITGB3, ABHD5, CRYAB, MMP19, MASP1, IRF2BPL, FOXN2, SIGIRR, FGG, ACSM2B, CLIP1, EGFR, HYAL2, ATP2B3, SMG7, ATP1B1, CCNL1, PFKFB1, HID1, SCARB1, TUBGCP5, MIOX, GALM, ARRDC3, PEBP1, AMT, EDF1, HMGCS1, GHITM, RTN4RL1, CFL1, TUBA1C, PLPBP, PRDX3, GPR39, TRIM8, ALG2, CAMKK2, AGXT2, AMBP, SH2B3, PLEKHF1, EPHX1, HS2ST1, TTC39B, CLDN3, ATG2A, NFKB2, SESN2, UBL7, GADD45B, TTYH2, SHMT2, PIK3AP1, CAPN2, ARHGEF26, LIMA1, STX16, UBE2D3, C3orf18, AMIGO3, LMNA, ACBD4, NFAT5, PSMB7, ESR1, ATP1A1, MICAL3, MARVELD3, PPP1R3C, WDFY3, SRRM1, RGL1, FSD1L, PLOD3, RUSC1, PRDX1, RPL10A, THPO, CERS2, TRAPPC12, PID1, KIAA1671, MED12, GPR108, PCBP1, NXT2, HIF1AN, ARVCF, LDAH, TUBB, SLC16A6, DST, IL22RA1, STEAP3, DGCR2, ACTG1, STUB1, TTI2, KDM5C, FOXA1, MTMR3, UNC13D, PLIN4, PDHA1, XDH, TTPAL, PKD2, KLF11, CA14, SRF, ASB7, CALM3, UBE2O, CXCL12, POLR3D, SH3GLB2, BCL9L, TMEM86B, CYC1, LEPR, PALM2AKAP2, NKRF, GLDC, ITIH4, LAMB1, PRDM15, GMPR, SLC7A2, JAM3, BMPR2, TXNDC17, MTFR1L, IL4R, CASP10, MAPK1IP1L, ELOA, DLG5, UTP23, A2M, PGK1, PEX5, MOV10, GLB1L, IFNAR2, SRGAP2, NUTF2, COCH, FLNB, FOXA3, EMILIN1, MAN2A1, VSIG4, RPL19, AKAP13, CPOX, ERLIN1, PTPN11, ARID2, IL1RAP, NEDD4L, STXBP6, RAB1B, ALDH4A1, ZNRF3, GCKR, TUBB2B, AKAP11, PLTP, NGF, ARHGAP30, AMD1, MSRB1, TPM3, SMPD3, SETDB1, SHQ1, LRRK1, AP2M1, DAB2, PKLR, RNF128, IDS, TUBA4A, TKT, SLC16A13, CUX2, CNPY2, MCL1, NR4A3, MID1IP1, KIAA1217, NPC1, STBD1, CHD7, FAM13A, PGM2, PTPN13, HS6ST1, CEP164, IRF3, GARRE1, ITPR1, PRRT2, MLEC, STAT5B, PIK3R1, CYP2D6, LIPG, CS, APLP2, PCGF2, SAP30L, SETD5, KIRREL1, ITPKC, SLC48A1, PLEK2, RIPK1, TLR5, VTN, HPSE, MED1, ZNF706, CAPNS1, ISOC2, DCPS, SOCS3, ACSL4, MEGF9, MMP14, POR, DNAJB11, KIFBP, TTC7B, CAV1, PFDN5, PLOD1, PRADC1, RAB7A, LARP4B, LCAT, MFSD8, GPAM, TRAF7, NMRAL1, PIP4K2B, SNX3, BCL2, FGFR2, AUTS2, BACE1, SGPL1, PIP4K2C, PDP2, COPS7A, PEAK1, MED13L, EDNRB, ORM1, TAB1, CFAP68, DIO2, GLUL, PABPC4, PTPRF, KIF1C, KDM4B, TRPM6, ETV1, FDFT1, AP1S1, VSTM4, LRRC8A, BRD4, PFKFB2, NEK6, SLC66A2, MYO1C, TRIB3, MAST4, MAP4K4, CRLS1, URM1, AKAP12, ATXN2, FBXW5, IL10RB, C1R, FZD5, SMAP2, SC5D, BSPH1, ATE1, LSR, CMPK1, YWHAG, TLE3, KRT8, SACK1D, TCP1, PCGF1, PEA15, SZT2, CARMIL1, TIMM50, EVA1A, ASXL1, HGFAC, MAP7D1, PARD6B, SRGAP3, KPNA6, COBL, LRRC30, PHLDA1, ZRANB1, PHKA2, DMPK, MATN4, SZRD1, PPTC7, SNRPC, PRNP, CITED1, TPI1, ACOT4, RRBP1, NSD3, CDH11, TSKU, CIC, LYN, PRKAB2, PTGR1, UBL3, RAPH1, ROR1, DHCR24, RBM26, NUP210, ACACA, LRP6, GSTZ1, CCDC6, F5, MAMLD1, PRR5, MRPS15, KCNG2, ADRA1A, NDUFB4, TFE3, POLR1C, ACTB, PCYT1A, SHROOM3, TNS1, LDLR, GK, KIF2C, PTGES2, RAB5B, ADAM12, ILDR2, RNF125, PRMT1, UQCC1, TMEM62, MARCO, ECPAS, SLC22A17, SULT2A1, PDGFRL, ELL, THRB, TYSND1, TENT5A, ABHD18, ATP2A2, ARRDC4, LIX1L, FUT8, CEP192, FDPS, MAPK6, SPRYD7, BTG2, POLR3E, LARP1, NFIB, FGA, ACTN1, SEC14L2, HIVEP2, FST, MTTP, UMPS, RAI14, TMCC1, HSPB2, DUSP3, CAMK2G, PXYLP1, ALPL, F13A1, NIP7, APOA2, NFS1, HYI, CDC34, UBE2L3, XAF1, GPC4, ALDH1L1, STK35, ACO1, SLC16A2, MECR, RBBP4, POU2AF3, SALL1, HJV, ZCCHC14, OSBPL1A, ERBB3, HAX1, SFXN2, CCDC51, NFKBIZ, MLXIPL, LCP2, PPP1R3B, RNF43, GC, RPL7, MGMT, FLT1, ACAT2, C2orf76, ACOT13, ALDH5A1, ONECUT1, SMOC1, ATP5ME, PCBP2, KLF6, WDR59, UBAP2, TNS3, ASAP3, SARAF, RNF169, PSD3, RAB3D, CD86, MTFP1, CIDEB, BHLHE40, AHDC1, PPP2R5E, NPC1L1

Column: rsob170101supp8.xlsx-Tabelle3-Unnamed_4
Caption: Table S8
Genes (34): KRT18, CAPN5, EML5, GALP, CCDC30, SNX4, PYROXD2, FBXO16, EPHX2, LZIC, DCTN3, ALDH5A1, KIF1B, FBXO6, MOGAT2, MSRB2, ST3GAL3, MUC13, TMEM69, ITGB5, C9, PRODH2, POLD3, RIMKLA, GTF2B, FGF14, AQP11, TSPYL2, SNTB1, SCN2A, MAP4K4, TTC8, NMNAT1, ABI3BP

Column: rsob170101supp6.xlsx-Tabelle2-Unnamed_9
Caption: Table S6
Genes (551): BAZ1A, TSKU, BAG6, SPTY2D1, ATG7, BIRC3, CEP250, CD58, TM4SF4, COX6A1, CISH, SGMS1, LUZP1, CRABP1, BCL9L, WASL, ALDH5A1, ITIH4, RTN3, MYLK, CHAD, CASP10, SEC23A, EBP, SIAE, AGAP1, CCL16, LIN7A, SORBS1, SSR3, MTMR7, RPS27L, TRPM6, EMC9, ASB6, ANKRD40, CIB1, FOXP1, RIMS1, COL12A1, TF, OTUB2, TSR2, ENPP1, CASP6, HNRNPUL1, SH2B3, YPEL2, ACTG1, UBE2D3, CXCL12, IL1R1, URB2, EIF2AK1, GNG4, CXCL2, NUCB1, MANBAL, GLS2, HADH, MYO1C, B4GALT5, DIXDC1, GLB1L, JAK1, FAM185A, HSPE1, BNIP1, NR1I2, ADIPOR1, MID1, ST3GAL5, ACVR1B, PPID, MORF4L2, DHCR24, RPL39, VIL1, BAIAP2, HSPB8, ACTA1, RPL10L, HSPA2, SMARCB1, SOD1, EEF1A1, PRRT2, BMS1, SLC25A44, ANXA11, CACNA1E, GYS2, ERLIN1, RFC1, ARPIN-AP3S2, EPHX1, CNOT6L, PLXDC2, TMEM131, C3orf18, IGF1, STBD1, DLG5, RBBP6, SHROOM3, PHIP, MADCAM1, ACAT2, COBL, TRAPPC12, PDIA6, TECTA, FDFT1, TNFRSF11B, ORMDL1, MAVS, WDR37, ANXA2, EVPL, RGL1, APBB2, EEF2, USP24, GMFB, DAG1, RHOU, ERH, TTC7B, UNC5B, ALDH1L1, MMP19, NDUFB4, PRR13, SALL1, MRTFB, ELL, PSMD8, SEC61B, WDR17, CHN2, CREBRF, CYP1A1, NFIC, PTGES2, COL3A1, TXNRD1, HSPA4L, UPP2, NUDT4, OSMR, ACOT7, RMI2, DHX9, WWC3, VRTN, DYNLRB1, ADD3, UBA5, SLC28A1, SSH1, FLNB, PEBP1, PTGR1, PRRG1, LRIG3, SLC6A20, B3GNT7, COX20, CAMKK2, ZNF706, FLVCR1, ACACA, MDN1, NKRF, SARDH, NOP2, TMSB4X, MAPK14, SLC60A1, GET4, OLFML3, HAX1, ACOT6, HNRNPAB, KRABD3, ADIPOR2, P4HA2, DNAJA1, TNFRSF8, PABPN1, AP2M1, EDNRB, GK, LPGAT1, MID1IP1, PLA2R1, CORO2B, PALM2AKAP2, S1PR3, ITPKC, PTGES3, EIF2S1, TIMM50, RPL7A, PIK3AP1, GSTA1, RAB7A, CALM1, ZNF445, KCNE1, WBP1, NDUFAF4, NDUFB8, KRT79, BCL11B, MARCO, APLP2, AEN, RHOA, TNNT2, DUSP12, SLC35D2, BTRC, PTPN4, ESR1, SPRED1, SYNPO2, TUBB, CBR3, RANBP10, EXTL2, PDK3, IL1RAP, RALBP1, SRGAP2, COMMD3, TUBB2B, SNU13, TKT, SCD, FKBP4, IKZF5, MBNL3, CETN2, YWHAG, ACSS2, HSD17B8, CRISPLD2, MXRA5, IGFBP5, TPI1, VAT1, CENATAC, ACO1, BHMT, THPO, LMBR1L, RAB3D, SLC1A2, RBMX, CEP164, ASPH, ANTXR2, ADAMTS6, RBM42, AHNAK, RBFA, ZDHHC17, AMOTL1, IGSF10, RETSAT, PRNP, HPSE, CKAP4, CITED1, IGSF9B, PYM1, GTF2A1L, DNAJC15, FRMD6, TAB1, BANP, AEBP1, GPAM, PSPH, DHFR, LPCAT3, DGAT2, USP19, POLR3E, DCAF8, COL1A2, IGFBP3, MEA1, GLIS1, SOCS3, MINK1, SNX3, CMTM6, ITSN2, SEC14L3, RNF5, CCDC69, H1-0, PELO, PDZD8, UBE2L3, CYP2D6, DDOST, MFSD2A, AMBP, SLCO1A2, ATP23, CEP85, AHSA1, PPME1, RPS6, SLC4A4, STXBP5, BCAP31, TLE3, DHCR7, PDIA4, TAF10, GPX1, DAPK2, HNRNPF, GNAS, TRIP12, GPR39, DGCR2, SELENOI, MAN1C1, SEC63, AHCYL1, PPP3CB, GABRR1, SYT2, EVA1A, NUTF2, CLIC1, PGK1, ARPC2, SAMHD1, CDC42, USP36, TMEM184A, WDR6, CDH11, NIPAL3, NEK6, PPAT, PLEKHM1, HAO2, GLUL, ASAP3, TINF2, ZSCAN29, LSM11, CPLANE1, PPIA, PHLDA1, PIP5K1A, PHKA2, IGF2R, CKB, TTC39C, FLOT1, OAT, CREM, NDE1, CENPV, PFKFB2, KPNA6, FURIN, KLHL14, GCLC, SIGLEC15, MLEC, CDK2AP1, SQOR, HSPB1, UGDH, CD4, MGMT, COXFA4, CAMK2G, SERPINE2, CLMN, SLC46A3, MRPS15, FGA, NF1, CBLB, CDH20, PRRX2, OCLN, RNLS, GART, MEIS1, LENG8, ARMCX6, NDST3, NACA, HS6ST1, POFUT4, HP, PCYT1A, VTN, PFDN2, MCL1, PRDX1, DHX16, TTI2, ATP5ME, TPM3, CBR4, RPL19, LMNA, TTYH2, ALKBH3, SMNDC1, IFNAR2, MBNL2, MYCL, PSME1, LIN7C, MKKS, IRAK1, BTG3, SLC66A2, AP1S1, MYL12A, CLU, GLDC, SREBF1, MATN4, LMNB2, VCP, DMD, ARHGAP29, SETD5, CFL1, SUCO, IQCE, COL6A3, HAMP, FAM13A, ATG2B, PRDM15, PSMB7, EHD1, COL1A1, APOA2, FAM117A, SOD2, MDH2, DCTD, NOD1, IGSF11, A2M, ESR2, DLGAP2, FBP1, RIPK1, HSPH1, PRDX3, CLDN12, KLHL20, LRP10, KCNJ16, HTR3A, PSAT1, CCDC51, RIF1, KIF2C, TMBIM4, ARVCF, CRYAB, M6PR, NDUFB10, RNF152, HEBP1, ADAMTSL4, SEC14L2, SEC11C, YWHAH, MYL6, SAMD4A, TOX3, RDH11, GSC2, ATG4A, RFC4, POR, AKNA, ZBTB7C, AKAP13, ITGAV, SZRD1, ZFYVE1, MASP2, PTPN13, LDAH, C2orf76, WDFY3, BMX, AKR1A1, SPAG1, PIP4K2A, IGF2, AMPD3, STAT3, KIF20B, SOX13, SCO1, PPRC1, INPP5K, VDAC1, DAB1, RAB13, SC5D, ARRDC4, SH3GLB2, GALM, PARVA, IL6R, PRM1, PTMA, EXT1, ILDR2, ALS2, RORA, MAOA, THAP9, KIF1C, RAB5B, TRERF1, PLEKHA1, UBXN7, CCT5, GGA1, HABP4, RPL21, PPCS, APOA5, ALG10, NFKBIZ, RASSF5, ATF4, HNRNPC
